Paper: PMC11028025
Gene lists read by software from the paper's tables and supplementary files (Rummagene). Names were converted to human gene symbols, whatever the organism studied; row order is not kept.

Column: KRNB_A_2342685_SM0684.pdf-20-EIF3A
Genes (18): AP1G1, CHUK, COX7C, EIF3A, NOP56, RBM34, RPL13, RPL17, RPL21, RPS11, RPS12, RPS20, RPS3, RPS3A, TCP1, TIMM23B, TPT1, UBAP2

Column: KRNB_A_2342685_SM0684.pdf-21-UBAP2
Genes (13): EIF4A2, EIF4G1, EIF5, HSPA9, NPL, PABPC4, PUM1, RPL18A, RPL3, RPL30, RPL37, RPL39L, SLC25A3

Column: KRNB_A_2342685_SM0684.pdf-22-EIF4G1
Genes (20): ATP5F1B, CCAR1, CKAP5, CNOT1, DKC1, EIF4G2, IPO7, NCAPD2, NUCLEOLIN, PABIR2, PRPF39, PTCD3, RBMXL1, RPL27A, RPL4, RPL5, RPS17, RPSA2, SF3B3, WDR43

Column: KRNB_A_2342685_SM0684.pdf-23-HSPA8
Genes (19): CCT6A, EEF1B2, EEF2, FASTKD4, GNL3, HSPA8, IARS1, NAP1L4, NOP58, RABGGTB, RANBP1, RC3H2, RPL12, RPL23, RPL23A, RPL7A, RPLP2, RPS8, UBAP2L

Column: KRNB_A_2342685_SM0684.pdf-24-ENSGALG00010029218
Genes (9): C1orf141, KCNC4, NDC1, NUCKS1, PPP2R5A, RERE, TOMM20, USH2A, VPS13D

Column: KRNB_A_2342685_SM0684.pdf-24-RPL23A
Genes (11): C1orf141, KCNC4, NDC1, NUCKS1, PPP2R5A, RERE, SMG6, TEX14, TOMM20, USH2A, VPS13D

Column: KRNB_A_2342685_SM0684.pdf-25-Unnamed_0; KRNB_A_2342685_SM0684.pdf-25-Unnamed_1
Genes (15): ATP2B4, DEGS1, ITSN2, KHDC4, MAP4K3, OSCP1, PABPC4, RAB3GAP2, RABGGTB, RCC1, RHEX, RPL5, RPS8, UBAP2L, ZMYM4

Column: KRNB_A_2342685_SM0684.pdf-26-Unnamed_0
Genes (11): DAW1, EEF1B2, NFE2L2, NOP58, NUCLEOLIN, ODC1, PTCD3, RAB3GAP1, RNF149, SLC4A10, WDR43

Column: KRNB_A_2342685_SM0684.pdf-26-Unnamed_1
Genes (12): DAW1, EEF1B2, KLHL23, NFE2L2, NOP58, NUCLEOLIN, ODC1, PTCD3, RAB3GAP1, RNF149, SLC4A10, WDR43

Column: KRNB_A_2342685_SM0684.pdf-27-ENSG00000115464; KRNB_A_2342685_SM0684.pdf-27-USP34
Genes (15): AAK1, ADGRG7, COBLL1, DNAJC27, EIF4A2, EIF4G1, FHIT, GNL3, KIF9, MORC1, MRPL3, MYRIP, RAMP1, RPSA, ULK4

Column: KRNB_A_2342685_SM0684.pdf-28-EIF4A2
Genes (11): DCP1A, EIF4A2, ETFDH, FAM149A, FGF12, N4BP2, RPL32, RPS3A, SPMIP2, TBC1D19, WDR17

Column: KRNB_A_2342685_SM0684.pdf-29-Unnamed_0
Genes (10): ATP6V0E1, COX7C, CTNNA1, HSPA9, PRKAA1, RACK1, RPL37, TMEM232, UBTD2, ZBED3

Column: KRNB_A_2342685_SM0684.pdf-29-Unnamed_1
Genes (11): ATP6V0E1, COX7C, CTNNA1, HSPA9, MATR3, PRKAA1, RACK1, RPL37, TMEM232, UBTD2, ZBED3

Column: KRNB_A_2342685_SM0684.pdf-30-Unnamed_0; KRNB_A_2342685_SM0684.pdf-30-Unnamed_1
Genes (11): AIMP2, DDX39B, FASTKD4, FILIP1, ITGB8, POLR1C, PPP1R14C, PRRC2A, RNGTT, RPS12, TCP1

Column: KRNB_A_2342685_SM0684.pdf-31-ENSG00000232956; KRNB_A_2342685_SM0684.pdf-31-SNHG15
Genes (15): CCT6A, CNTNAP2, DUS4L-BCAP29, EDA, HTR2C, IL1RAPL1, LAMB1, LRCH2, MAGED2, NLGN4X, POR, RPGR, SVOPL, TRO, WIPF3

Column: KRNB_A_2342685_SM0684.pdf-32-ENSG00000131724; KRNB_A_2342685_SM0684.pdf-32-IL13RA1
Genes (14): AMMECR1, CA5B, CYRIB, DKC1, MAGED4, MAGED4B, MCF2, NCALD, RBMX, RPL10, RPL30, RPL39, STAG2, ZNF157

Column: KRNB_A_2342685_SM0684.pdf-33-Unnamed_0; KRNB_A_2342685_SM0684.pdf-33-Unnamed_1
Genes (15): ASTN2, CKAP5, FOCAD, IARS1, KAT6A, MAN1B1, MVB12B, PLPPR1, PRRC2B, RC3H2, RPL12, RPL7A, RPS13, RPS20, UBAP2

Column: KRNB_A_2342685_SM0684.pdf-34-ENSG00000175216; KRNB_A_2342685_SM0684.pdf-34-CKAP5
Genes (15): CSKMT, EIF4G2, HSPA8, IPO7, MMP26, NAP1L4, P4HA3, RAB30, RNF214, RPL27A, RPLP2, RPS3, STIM1, TAF1D, WEE1

Column: KRNB_A_2342685_SM0684.pdf-35-Unnamed_0; KRNB_A_2342685_SM0684.pdf-35-Unnamed_1
Genes (11): C10orf90, CAMK1D, CCAR1, CWF19L1, EIF3A, IL2RA, KANSL2, MALRD1, SLC2A13, TIMM23, TIMM23B

Column: KRNB_A_2342685_SM0684.pdf-36-ENSG00000151136; KRNB_A_2342685_SM0684.pdf-36-ABTB3
Genes (17): ATP5F1B, C12orf56, DDX55, EP400, N4BP2L1, NALF1, PRPF39, RASSF3, RPL21, SIPA1L1, SLC25A3, STAB2, TMX1, TPT1, TTC6, VPS29, ZCCHC8

Column: KRNB_A_2342685_SM0684.pdf-37-ENSG00000100591; KRNB_A_2342685_SM0684.pdf-37-AHSA1
Genes (5): CCNB1IP1, CHD8, DGLUCY, EIF5, PPP1R13B

Column: KRNB_A_2342685_SM0684.pdf-41-Unnamed_0; KRNB_A_2342685_SM0684.pdf-41-Unnamed_1
Genes (12): AP1G1, CFDP1, CNOT1, MED24, NFATC3, PHLPP2, RBFOX1, RPL13, RPL23, SF3B3, SKAP1, SLC47A1

Column: KRNB_A_2342685_SM0684.pdf-42-Unnamed_0; KRNB_A_2342685_SM0684.pdf-42-Unnamed_1
Genes (14): ALDH3A2, COX10, EIF4A1, MBD2, MIB1, NOL11, PGS1, PTPRM, RPL17-C18orf32, RPL23A, TEX14, TMEM107, TSR1, WDR7

Column: KRNB_A_2342685_SM0684.pdf-43-Unnamed_0; KRNB_A_2342685_SM0684.pdf-43-Unnamed_1
Genes (13): ANKRD27, EDEM2, EEF2, NOP53, NOP56, OVOL2, PCNA, PLCB1, PPAN-P2RY11, RPL13A, RPL18A, SCGB2B2, SIGLEC11

Column: KRNB_A_2342685_SM0684.pdf-44-ENSG00000142541; KRNB_A_2342685_SM0684.pdf-44-RPL13A
Genes (15): AP1B1, EEF1B2, GNL3, KCNE1, LARGE1, RANBP1, RPL13A, RPL3, RPL4, RPS11, SOD1, TNPO2, TRPM2, TTC28, URB1

Column: KRNB_A_2342685_SM0684.pdf-45-ENSG00000120498; KRNB_A_2342685_SM0684.pdf-45-TEX11
Genes (19): ACAP3, BUB1, CA14, CNOT1, ERI3, FBLN2, FRAS1, HNRNPU, HSPD1, KIF2C, LSAMP, PUM1, RERE, RPS8, SEC31A, SMARCC1, TMEM53, TNS1, UQCRC1

Column: KRNB_A_2342685_SM0684.pdf-46-ENSG00000038382; KRNB_A_2342685_SM0684.pdf-46-TRIO
Genes (30): ARHGAP42, ATP5F1B, CD44, COL12A1, DRC12, EXT1, FOXK1, FRS2, FZD6, GATA4, GFRA1, ITGB1, KAT6B, LARP4, MAD1L1, MPP7, MRPL23, NCAPD3, PFKP, PLEKHA7, RADIL, SF3B2, SFMBT2, SLC16A10, TCF7L2, TNS3, TULP4, UTRN, VWF, ZC3H3

Column: KRNB_A_2342685_SM0684.pdf-47-Unnamed_0; KRNB_A_2342685_SM0684.pdf-47-Unnamed_1
Genes (36): ARHGAP10, C2CD2, CELF4, DEF8, DIDO1, ERCC6, FASN, GPT2, GRHL2, INSC, KMT2A, LSS, MTCL2, MYO9B, NCOR1, NPAS3, NQO1, PELI3, PITRM1, POLR2H, PTPRJ, RALGAPA1, RPL3, SIPA1L3, SLC22A3, SMAD3, SMOC1, SNRPB, SPTAN1, STK39, SUPT5H, THUMPD1, TMEM184B, TNPO2, UBE2S, WDR59

Column: KRNB_A_2342685_SM0684.pdf-48-ENSG00000131473; KRNB_A_2342685_SM0684.pdf-48-ACLY
Genes (36): AARSD1, ADAMTS9, BRWD3, CASP3, CCDC62, CREB5, DDX39B, DNAJB12, DNMT3A, EDA, EXOC2, FANCI, HAUS5, KSR1, LRP3, MGAT5, MLLT3, MYO1D, MYOF, NFRKB, NSMAF, NUBP1, PFKP, RB1, SAFB2, SEC24C, SRPK1, TARDBP, TBC1D8, TDRD3, TUBGCP5, ULK1, VRK3, WDR43, WFS1, YAP1

Column: KRNB_A_2342685_SM0684.pdf-49-ENSG00000140470; KRNB_A_2342685_SM0684.pdf-49-ADAMTS17
Genes (41): AKAP8L, ATXN3, BANP, BTF3L4, C1orf159, CDK11B, CHURC1-FNTB, CREBBP, CSNK2A1, DDX50, DNAAF9, DPP9, EPHA4, FBXO10, GAPVD1, GDI2, HTT, KIF1A, LRRFIP1, MAP4K5, NTAQ1, PARP1, PKN2, POLR1A, PTPN14, PTPRK, RASSF8, RBCK1, RFX3, RHPN2, RLF, SEC24A, SESTD1, SNUPN, SRGAP2, SRGAP2B, TBC1D23, TMEM11, TRIM24, TTBK2, ZNF778

Column: KRNB_A_2342685_SM0684.pdf-50-ENSG00000131473; KRNB_A_2342685_SM0684.pdf-50-ACLY
Genes (43): ARHGAP5, ASAP1, ATRIP, BMS1, CABIN1, CEP290, CREBBP, CYSTM1, DAAM1, DCP1A, DHDDS, DLG5, DNM2, ERLIN1, EXOC3, FRYL, GGNBP2, HSDL2, IFT52, ITFG1, MAP3K3, MBOAT1, MCC, NACC2, NFX1, PBRM1, PDXDC1, PLCB4, RNF170, SMG1, SMURF1, SPIDR, TBC1D25, TFB1M, TGS1, TMEM87A, TTC1, TTF1, UBAP2L, ULK4, UST, WASHC5, WNK1

Column: KRNB_A_2342685_SM0684.pdf-51-ENSG00000184349; KRNB_A_2342685_SM0684.pdf-51-EFNA5
Genes (43): ARFGEF2, ARL2BP, ATP6V1A, BID, BTBD7, CBFB, CBLB, CCT3, CLIP1, DAP3, DHX33, DPY30, DZIP1, EHBP1, ERICH1, EXT1, FBXO25, FOXN2, HERC2, HINT1, HMCES, MORN1, MTHFD1L, NFE2L2, P3H1, PCGF6, PDS5B, PPP2CB, RASA2, SDHC, SEMA3C, SNX6, SYNE1, TAOK3, THOC2, TIGAR, TRNAU1AP, UBR2, WIPI1, ZC3H7A, ZCCHC10, ZNF681, ZNF81

Column: KRNB_A_2342685_SM0684.pdf-52-ENSG00000151116; KRNB_A_2342685_SM0684.pdf-52-UEVLD
Genes (43): AP1G1, ARHGAP35, ASH1L, ASPM, BAG6, CAST, CCNC, CERT1, CHRM3, DDX39A, DTNA, EDC3, EQTN, EZH1, GPCPD1, GRHL1, KHDRBS1, LARP4, LONP2, MAP7, MED13, MICOS13, MRPL48, NF1, NR2C1, NUFIP2, NUTF2, PALM2AKAP2, PPP3CC, RPA1, SENP5, SESTD1, SMG5, SPPL2A, SPSB1, SUPT16H, TBCE, TNPO1, TRIM9, TSHZ2, TTLL11, WDR70, ZNF138

Column: KRNB_A_2342685_SM0684.pdf-53-ENSG00000197912; KRNB_A_2342685_SM0684.pdf-53-SPG7
Genes (42): AAR2, ARID1B, ATP6V0A1, ATP8B1, CCT2, CRY2, ERC1, FBXL3, FBXO21, FOXK2, GPN3, HECTD1, HSCB, KDELR2, KMT2C, LRP6, LRRC20, MFSD11, MPP7, MYO19, NCKAP1, NELFA, NFATC3, NOD1, NRF1, NRP1, PARPBP, PDHA1, PDIA5, PIGQ, PNPLA3, PPA2, PTPRG, RIMKLB, RNF103, RPS19, TAOK1, TGS1, TNRC6B, VANGL1, VKORC1L1, ZNF266

Column: KRNB_A_2342685_SM0684.pdf-54-ENSG00000137073; KRNB_A_2342685_SM0684.pdf-54-UBAP2
Genes (38): ACADS, AGTPBP1, ANKRD13C, APPL2, CNOT8, CPLANE1, CUX2, DDX46, FLACC1, GPBP1, HNRNPLL, HSPA4L, IGF1R, KIAA0825, LATS1, LHFPL2, MAP2K1, ME1, MLLT3, NIPBL, NUDT3, PSMB6, RAB20, RPRD2, RREB1, SH3D19, SH3RF3, SYNE2, TMEM131L, TP73, TSHZ2, USP34, USP9X, WDHD1, WDPCP, ZCCHC2, ZER1, ZNF346

Column: KRNB_A_2342685_SM0684.pdf-55-ENSG00000154822; KRNB_A_2342685_SM0684.pdf-55-PLCL2
Genes (38): ATR, BCAT1, BCOR, CA5B, CADPS2, CEP162, CFAP36, COL25A1, DENND4B, DGCR8, GNA12, HAUS2, HEATR5A, HGS, KAT6A, KATNIP, KDM2A, KDM6A, KPNA6, LAT, MAP2K6, MEIOB, METTL6, NPHP4, PI4KA, PIK3R3, PKD1L1, PPP2R5E, PSMB2, PTPN12, RAP2A, RCOR3, RNF130, RPS10, SEC24A, TRABD2A, UBE4B, UBR2

Column: KRNB_A_2342685_SM0684.pdf-56-ENSG00000144744; KRNB_A_2342685_SM0684.pdf-56-UBA3
Genes (32): AGPS, ALG8, AMDHD1, ANXA4, AP2A1, AP3B1, CEP78, CINP, DENND5B, DNAJC16, DOP1B, DYNLT2B, EPB41L4A, EVA1C, FAN1, GABRR2, GPR156, LAMA3, LAMA5, MAN1A2, MNAT1, OTUD4, PALB2, POLR3E, SNRK, TMCO1, TPRKB, TRIM54, TTC28, TXNRD2, ZC3H7B, ZP3

Column: KRNB_A_2342685_SM0684.pdf-57-Unnamed_0; KRNB_A_2342685_SM0684.pdf-57-Unnamed_1
Genes (15): APBB2, ATG2B, BRAT1, CAPZA1, CHRDL2, ELMO1, FAM81A, IPMK, LEPR, LHFPL6, NEDD4, PACS1, SLC17A8, ZNF275, ZNF616

Column: KRNB_A_2342685_SM0684.pdf-58-Unnamed_0; KRNB_A_2342685_SM0684.pdf-58-Unnamed_1
Genes (11): ANKRD12, BAIAP2L1, COL4A2, CTNNA3, DMD, IGFBP7, PLCD4, PRPF38A, SLC37A3, SPEN, UBE2D3

Column: KRNB_A_2342685_SM0684.pdf-59-Unnamed_0; KRNB_A_2342685_SM0684.pdf-59-Unnamed_1
Genes (9): ADAM10, BRD7, CFAP300, FANCC, NPM2, RFFL, SLC30A4, TMEM242, YWHAH

Column: KRNB_A_2342685_SM0684.pdf-60-Unnamed_0; KRNB_A_2342685_SM0684.pdf-60-Unnamed_1
Genes (13): CSMD3, HECW2, HMGN1, NME5, OPCML, PDZD2, SEC61A2, SNRPN, SSRP1, UTY, XPNPEP3, ZBTB44, ZHX1-C8orf76

Column: KRNB_A_2342685_SM0684.pdf-61-Unnamed_0; KRNB_A_2342685_SM0684.pdf-61-Unnamed_1
Genes (13): ANKRD45, ASH1L, BCL2, CARMIL1, DCBLD2, DLGAP1, IARS2, MYO6, OOEP, PACRG, PMP22, RANBP17, SPAG9

Column: KRNB_A_2342685_SM0684.pdf-62-ENSG00000155115; KRNB_A_2342685_SM0684.pdf-62-GTF3C6
Genes (15): BICDL1, CCDC25, CFAP58, CRKL, FOXK2, GCM1, LRTOMT, PPP1R9A, RCC1, SPATA16, SPIRE1, STAG2, TMC1, UBE2G1, UBR5

Column: KRNB_A_2342685_SM0684.pdf-63-Unnamed_0; KRNB_A_2342685_SM0684.pdf-63-Unnamed_1
Genes (15): ADAM17, EFHD1, EIF2AK4, EPB41L1, FAM178B, FGF1, KDM2A, MYO15A, PNKD, POLR2B, RNF138, SLC29A3, SNX2, TMEM132C, TMEM217

Column: KRNB_A_2342685_SM0684.pdf-64-ENSG00000198793; KRNB_A_2342685_SM0684.pdf-64-MTOR
Genes (13): ASS1, DENND4C, IMMP2L, MAP3K1, MAP3K13, MICU2, MXD1, PAFAH1B1, RALGAPA1, SERINC5, SESTD1, SGK1, SMC3

Column: KRNB_A_2342685_SM0684.pdf-65-Unnamed_0; KRNB_A_2342685_SM0684.pdf-65-Unnamed_1
Genes (10): CEP85, DNAH12, EPRS1, LARGE1, NETO2, NUP210L, RMI2, SMCHD1, SMG1, VWA5A

Column: KRNB_A_2342685_SM0684.pdf-66-ENSG00000236491
Genes (9): CFAP70, CPA4, KIAA2012, NAALADL2, PRKCSH, PTPN4, RTF2, SLC43A2, VPS13B

Column: KRNB_A_2342685_SM0684.pdf-66-Unnamed_0
Genes (10): ASB3, CFAP70, CPA4, KIAA2012, NAALADL2, PRKCSH, PTPN4, RTF2, SLC43A2, VPS13B

Column: KRNB_A_2342685_SM0684.pdf-67-Unnamed_0; KRNB_A_2342685_SM0684.pdf-67-Unnamed_1
Genes (21): AIG1, DHFR, GJA1, HCFC2, HS6ST1, IFT57, IL15, KIAA1217, LGR6, LRCH1, NFIC, PATJ, PCBD2, RCC1, RIMS2, SRP68, THBS1, TIMM44, TRERF1, TRIO, WAC

Column: KRNB_A_2342685_SM0684.pdf-68-Unnamed_1
Genes (14): DKC1, EIF4A1, EIF4A2, HSPA8, MBD2, MRPL3, NAP1L4, NUCLEOLIN, OSCP1, PTPRM, RPL10, RPL13A, RPL3, RPS2

Column: KRNB_A_2342685_SM0684.pdf-69-Unnamed_1
Genes (15): ANKRD27, ATP5F1B, DDX39B, FOCAD, HSPA9, NOP56, PUM1, RCC1, RPL12, RPL13A, RPL30, RPL4, RPL7A, RPSA, SRCAP

Column: KRNB_A_2342685_SM0684.pdf-70-MIB1
Genes (21): AAK1, CCT6A, CHD8, CNOT1, CSKMT, EIF3A, FASTKD4, HNRNPDL, IPO7, KANSL2, PABPC4, PGS1, POR, RABGGTB, RPL13, RPL17, RPL39, RPL7A, RPS12, RPS13, TOMM20

Column: KRNB_A_2342685_SM0684.pdf-71-Unnamed_1
Genes (14): ABTB3, CNOT1, COX7C, DKC1, EEF1B2, EEF2, FGF1, MALRD1, PUM1, RALGAPB, RPS11, TAF1D, TBC1D19, TCP1

Column: KRNB_A_2342685_SM0684.pdf-72-RCC1
Genes (17): FASTKD4, GINM1, N4BP2, PRRC2A, RABGGTB, RPL13A, RPL17, RPL23, RPL23A, RPL27A, RPL4, RPS3, RPS8, SLC2A13, TCP1, ULK4, WDR17

Column: KRNB_A_2342685_SM0684.pdf-73-Unnamed_1
Genes (18): DDX39B, EDEM2, EIF4A2, FASTKD4, HSPA8, IL1RAPL1, ITGB8, NALF1, NOP56, NUCKS1, ODC1, PPP2R5A, RACK1, RPL23A, RPL7A, RPS3, RPSA, TMEM132C

Column: KRNB_A_2342685_SM0684.pdf-74-Unnamed_0
Genes (20): BMP2K, CEP295, CNTNAP2, COBLL1, DDX55, EIF1AX, EIF4A2, EIF5, KHDC4, NOL11, PHLPP2, RAB30, RABGGTB, RPL23A, RPL4, RPL5, SIPA1L1, TEX14, TPT1, VPS29

Column: KRNB_A_2342685_SM0684.pdf-75-Unnamed_1
Genes (16): CALCOCO2, DEFB118, EIF1AX, EIF3A, KANSL2, NOP56, NUCLEOLIN, PARP16, PCNA, PPAN, RAB3GAP1, RPL27A, RPL5, RPS3A, SNX5, TSR1

Column: KRNB_A_2342685_SM0684.pdf-76-RPL23A
Genes (16): ATP6V0E1, EP400, GNL3, HTR2C, MYRIP, N4BP2L1, NFATC3, NOP58, PPP1R13B, PRKX, RACK1, RPL3, TNPO2, TSR1, USH2A, WDR7

Column: KRNB_A_2342685_SM0684.pdf-77-TIMM23
Genes (12): CWF19L1, EDA, EIF4A1, EIF4G1, ETFDH, NOP58, PRKAA1, RC3H2, RCN1, SLC25A3, TAF1D, UBL7

Column: KRNB_A_2342685_SM0684.pdf-78-Unnamed_1
Genes (17): ATP2B4, CCAR1, DGLUCY, ECD, FILIP1, GTF2A1, LAMB1, MAGED2, PTCD3, RANBP1, RERE, RPS12, SF3B3, SMIM34, TRO, UBTD2, ZNF157

Column: KRNB_A_2342685_SM0684.pdf-79-TEX14
Genes (19): ALDH3A2, AP1G1, CCNB1IP1, EIF4G2, HSPA9, KANSL2, KAT6A, LRCH2, MASP1, NOP58, PHB2, PRPF39, RAB3GAP2, RALGAPA1, RNGTT, TAF1D, TMEM167A, UBAP2, USP34

Column: KRNB_A_2342685_SM0684.pdf-80-Unnamed_1
Genes (13): AKR1C2, AP1B1, BCAP29, EIF4A2, NCAPD2, PPAN, SNRPN, SPAG9, TMX1, UBAP2, UCHL5, WIPF3, ZBED3

Column: KRNB_A_2342685_SM0684.pdf-81-STAB2
Genes (17): CCNB1IP1, CNOT1, DCP1A, EEF1B2, EIF4A1, EIF4A2, GNL3, IARS1, MVB12B, NOP53, NOP58, RPS2, RPS20, SOD1, TRPM2, VPS13D, WDR43

Column: KRNB_A_2342685_SM0684.pdf-82-LARGE1
Genes (10): BRAT1, CATSPERB, LHFPL6, MAN1B1, MYL4, NDC1, NOP56, RPS8, TRPM2, WDR43

Column: KRNB_A_2342685_SM0684.pdf-83-Unnamed_1
Genes (10): CFAP58, CHRDL2, ELMO1, IARS2, MED17, PLCD4, PRRC2B, SF3B2, SUPT5H, TESK2

Column: KRNB_A_2342685_SM0684.pdf-84-NETO2
Genes (7): ATG2B, FOXK2, FZD6, MORC1, MYO15A, PAFAH1B1, SNURF

Column: KRNB_A_2342685_SM0684.pdf-85-RPLP2
Genes (15): ASB3, ATP5F1B, EFHD1, FAM178B, GTF3C6, IGFBP7, NCALD, NOP56, RAMP1, RNF138, SERINC5, SLC30A4, SVOPL, UBE2D3, ZBTB44

Column: KRNB_A_2342685_SM0684.pdf-86-Unnamed_1
Genes (11): BICDL1, CCDC25, CTNNA3, NQO1, OOEP, SESTD1, SMC3, SNX2, SPEN, TIMM17A, URB1

Column: KRNB_A_2342685_SM0684.pdf-87-IPMK
Genes (15): ADAM10, ADAM17, BCL2, CA14, CAPZA1, COL4A2, CPA4, CSMD3, LEPR, MAGED1, PMP22, PNKD, POLR2B, PSMD12, TMEM217

Column: KRNB_A_2342685_SM0684.pdf-88-SSRP1
Genes (8): CEP85, GLDC, MAP3K1, MRPL39, PPP1R14C, PTPN4, SLC37A3, SLC43A2

Column: KRNB_A_2342685_SM0684.pdf-89-APBB2
Genes (11): ANKRD12, KIAA2012, PACRG, PRKCSH, RFFL, SGK1, TMEM132C, TNPO2, UBR5, YWHAH, ZNF616

Column: KRNB_A_2342685_SM0684.pdf-90-Unnamed_1
Genes (6): CCT6A, EIF2AK4, NEDD4, NFE2L2, PRPF38A, RCC1

Column: KRNB_A_2342685_SM0684.pdf-91-Unnamed_0
Genes (10): CARMIL1, DMD, FANCC, FOXK1, HECW2, IL2RA, KLHL1, MICU2, SEC61A2, SPATA16

Column: KRNB_A_2342685_SM0684.pdf-92-Unnamed_1
Genes (11): BRD7, CINP, EDARADD, KDM2A, LGR6, MYO6, PACS1, PRRC2B, RTF2, SLC29A3, TRERF1

Column: KRNB_A_2342685_SM0684.pdf-93-Unnamed_1
Genes (7): ASH1L, EPB41L1, EPRS1, RPL32, SLC17A8, TMEM242, UBAP2L

Column: KRNB_A_2342685_SM0684.pdf-94-RALGAPA1
Genes (9): ACTA2, BAIAP2L1, DENND4A, IMMP2L, LRTOMT, RIMS2, SMCHD1, SMG1, SPIRE1

Column: KRNB_A_2342685_SM0684.pdf-95-Unnamed_1
Genes (7): CKAP5, EIF4G1, PLCB1, RALGAPB, TRRAP, TTC13, XPO7

Column: KRNB_A_2342685_SM0684.pdf-96-NUP210L
Genes (12): ARHGAP42, DCBLD2, MTOR, NAALADL2, NCAPD3, NME5, PDZD2, PPP1R9A, RPL3, SKAP1, WEE1, ZHX1

Column: KRNB_A_2342685_SM0684.pdf-134-Gm36220
Genes (17): ATP5F1B, CHD8, EEF1B2, EIF3A, IPO7, KANSL2, NOP56, NOP58, RACK1, RC3H2, RPL13, RPL23, RPL23A, RPL5, SSR4, STIMATE, TSR1

Column: KRNB_A_2342685_SM0684.pdf-135-SLC25A3
Genes (15): AP1G1, CKAP5, CNOT1, DKC1, FASTKD4, GNL3, HSPA8, KANSL2, NOP56, PABPC4, RPL13A, RPL4, RPL5, SSR4, TPT1

Column: KRNB_A_2342685_SM0684.pdf-136-CCT6B
Genes (15): COX7C, EEF1B2, EIF4E, EIF4G1, EIF5, EP400, GNL3, PRRC2B, RACK1, RPL3, RPL39, RPL4, RPS13, RPS17, TSR1

Column: KRNB_A_2342685_SM0684.pdf-137-CLPTM1L
Genes (9): DKC1, EIF3A, HSPA9, PUM1, RANBP1, RNF149, RPL37, SF3B3, TCP1

Column: KRNB_A_2342685_SM0684.pdf-138-LRMDA
Genes (8): DKC1, EIF3A, EIF3L, EIF4A1, EIF5, RPL18A, RPL23A, TCP1

Column: KRNB_A_2342685_SM0684.pdf-139-Unnamed_1
Genes (15): CORO2A, CWF19L1, DLG5, ECT2, EIF4A1, EIF4A2, EML6, GNL3, NAV3, NOP58, PABIR2, RPL23A, RPL3, SNRNP200, UBAP2

Column: KRNB_A_2342685_SM0684.pdf-140-Unnamed_1
Genes (6): CDC16, COX7C, IARS1, NOP58, PEPD, UBAP2

Column: KRNB_A_2342685_SM0684.pdf-144-Unnamed_1
Genes (5): CERS6, F13A1, GABRA3, KCNMB2, PIAS1

Column: KRNB_A_2342685_SM0684.pdf-145-Unnamed_1
Genes (5): CPQ, EML1, LRRC7, MED12L, PDGFD

Column: KRNB_A_2342685_SM0684.pdf-146-Unnamed_1
Genes (6): BMP6, GAS6, IGF2BP1, LRMDA, TENM2, TMED5

Column: KRNB_A_2342685_SM0684.pdf-151-Unnamed_1
Genes (5): COQ4, EIF4A1, IRAK4, SLIT1, SYT1

Column: KRNB_A_2342685_SM0684.pdf-152-Unnamed_1
Genes (7): ACVR1, DPYD, MAPK10, PLD1, PRKD3, YES1, ZFPM2

Column: KRNB_A_2342685_SM0684.pdf-155-Unnamed_1
Genes (5): GNL3, MACC1, MAP3K13, NPHP4, RPL13A

Column: KRNB_A_2342685_SM0684.pdf-160-Unnamed_1
Genes (6): CHST9, IGF2BP2, PRKCZ, SYNDIG1, TBCK, ZC3H11D

Column: KRNB_A_2342685_SM0684.pdf-164-Unnamed_1
Genes (5): LONRF3, MTHFD1, SCAF11, TMEM117, VPS41

Column: KRNB_A_2342685_SM0684.pdf-165-Unnamed_1
Genes (6): ASTN2, CDK5RAP2, EPB41L3, PLCL2, RPL13A, WDR72

Column: KRNB_A_2342685_SM0684.pdf-166-MMP16
Genes (6): CNTN1, ERBB4, GLRB, PREX2, TP63, WDR43

Column: KRNB_A_2342685_SM0684.pdf-168-Unnamed_1
Genes (6): ADAMTSL3, AIF1L, AKAP13, GRIN2A, JADE2, PLOD2

Column: KRNB_A_2342685_SM0684.pdf-172-Unnamed_1
Genes (11): BGN, FADS3, KIRREL3, LIPH, MTO1, SERPINE2, SERPINI2, SGPP2, SUPT3H, VPS33A, ZNF281

Column: KRNB_A_2342685_SM0684.pdf-174-Unnamed_1
Genes (6): CAMTA1, DGKG, DOP1B, RSRC1, SLC9A9, STIMATE

Column: KRNB_A_2342685_SM0684.pdf-176-Unnamed_1
Genes (7): CDH18, CNTN1, ERBB4, NTNG1, PGM5, SLC9A9, TMEM9

Column: KRNB_A_2342685_SM0684.pdf-181-Unnamed_1
Genes (9): AK5, ALDH4A1, ARHGEF26, EGFLAM, HNF1B, IL20RA, MAGI2, PARK7, RPL13A

Column: KRNB_A_2342685_SM0684.pdf-183-Unnamed_1
Genes (7): ARHGEF33, GSTO1, HS2ST1, MYO3A, RBBP5, RORA, TBC1D32

Column: KRNB_A_2342685_SM0684.pdf-184-Unnamed_1
Genes (5): CNTN4, FGF13, ITSN1, NR6A1, SACK1B

Column: KRNB_A_2342685_SM0684.pdf-185-Unnamed_1
Genes (7): ADAMTS12, CABCOCO1, DBX2, NELL2, RPS8, SLC2A13, TRPM3

Column: KRNB_A_2342685_SM0684.pdf-186-Unnamed_1
Genes (8): CDK19, ITGBL1, PXYLP1, RAB31, ST6GAL2, TERT, VPS26B, ZNF281

Column: KRNB_A_2342685_SM0684.pdf-188-Unnamed_1
Genes (5): ARHGAP10, CCT6B, PLPPR1, SLC4A4, VEPH1

Column: KRNB_A_2342685_SM0684.pdf-189-Unnamed_1
Genes (9): CDH8, CSNK1G2, DLGAP1, DLGAP2, DYNC1I1, LIPG, RBP1, RPL13A, UNG

Column: KRNB_A_2342685_SM0684.pdf-190-Unnamed_0
Genes (6): CFAP54, FNDC3B, NTNG1, OSBPL10, PTGR1, SLC9A4

Column: KRNB_A_2342685_SM0684.pdf-191-Unnamed_1
Genes (7): BMP5, CIPC, EDNRB, IL1RAP, LRFN2, SDK1, SYT1

Column: KRNB_A_2342685_SM0684.pdf-195-Unnamed_1
Genes (9): CNOT1, DOCK8, EIF4A1, GKAP1, NUBP1, PTPRD, RALGAPA2, SNRPC, TECPR1

Column: KRNB_A_2342685_SM0684.pdf-198-Unnamed_1
Genes (6): AFTPH, ELOVL5, LTBP1, MEP1B, PPHLN1, TMEM181

Column: KRNB_A_2342685_SM0684.pdf-199-Unnamed_1
Genes (6): DKC1, NECAB1, PTBP3, RABGAP1L, SLC30A7, SLC7A6

Column: KRNB_A_2342685_SM0684.pdf-202-Unnamed_1
Genes (7): AK5, ANKS1B, EIF4A2, FGF18, GLRA3, GRIP1, SYNE1

Column: KRNB_A_2342685_SM0684.pdf-205-Unnamed_1
Genes (5): KCNC1, LRRC7, PDE1A, TMEM117, ZMIZ1

Column: KRNB_A_2342685_SM0684.pdf-207-Unnamed_1
Genes (6): CFAP61, NECAB2, SGPP2, TMEM178A, TTC23, ZNF462

Column: KRNB_A_2342685_SM0684.pdf-209-Unnamed_1
Genes (5): APBA2, DAPK2, LDAH, RIN2, TMEM161A

Column: KRNB_A_2342685_SM0684.pdf-210-Unnamed_1
Genes (5): ENTPD1, ERBB4, SMTNL2, UTRN, WFDC1

Column: KRNB_A_2342685_SM0684.pdf-212-Unnamed_1
Genes (6): HAPLN1, MON2, MYPN, PLOD2, SMARCA1, SRL

Column: KRNB_A_2342685_SM0684.pdf-213-Unnamed_1
Genes (8): AFG3L2, ARNT2, CEP43, CFTR, GNL3, PIEZO2, RFX2, SEC24D

Column: KRNB_A_2342685_SM0684.pdf-214-Unnamed_1
Genes (6): BANK1, CNOT1, HSPA8, RELN, SYNRG, TMEM132C

Column: KRNB_A_2342685_SM0684.pdf-216-Unnamed_1
Genes (5): ADK, ARSK, CCAR1, EEFSEC, TSHR

Column: KRNB_A_2342685_SM0684.pdf-218-Unnamed_1
Genes (6): FADS1, NAALADL2, NCAPD2, PEX5L, SORBS1, SYNPO

Column: KRNB_A_2342685_SM0684.pdf-223-Unnamed_1
Genes (8): CCSER1, RABGAP1, RET, RPS12, SF3B3, SGK1, SLC25A26, WDR70

Column: KRNB_A_2342685_SM0684.pdf-224-AGBL1
Genes (5): ACSF3, FLT4, IMMP2L, SLC6A11, TEX264

Column: KRNB_A_2342685_SM0684.pdf-226-Unnamed_1
Genes (7): BCKDHB, CNTN1, CYP46A1, DENND6A, GHR, ST14, TNFAIP8

Column: KRNB_A_2342685_SM0684.pdf-228-Unnamed_1
Genes (6): CAMTA1, NME7, PDZRN3, PTPRM, SNX30, SRD5A2

Column: KRNB_A_2342685_SM0684.pdf-234-Unnamed_1
Genes (5): ARHGEF3, LMBRD2, NEDD4L, RIMS2, SESN3

Column: KRNB_A_2342685_SM0684.pdf-235-Unnamed_1
Genes (8): AHI1, CRB1, LRP1B, RAB6B, ST8SIA5, TBC1D5, TMEM132D, WHRN

Column: KRNB_A_2342685_SM0684.pdf-236-Unnamed_1
Genes (6): AK5, CRB1, DOK6, DSG4, EPHB2, TOX2

Column: KRNB_A_2342685_SM0684.pdf-237-Unnamed_1
Genes (5): CPQ, HYDIN, RSRC1, SCN2B, TKT

Column: KRNB_A_2342685_SM0684.pdf-242-Unnamed_1
Genes (8): ARHGAP32, BRD4, FASTKD4, PTPRD, RPS12, RUNX1T1, SH3GL2, SLC19A3

Column: KRNB_A_2342685_SM0684.pdf-244-Unnamed_1
Genes (5): ADARB1, CDK8, EDIL3, F13B, PDE1C

Column: KRNB_A_2342685_SM0684.pdf-247-Unnamed_1
Genes (5): AGAP1, KY, MCOLN2, PROK1, SMOC2

Column: KRNB_A_2342685_SM0684.pdf-248-NCOA2
Genes (5): C9orf85, CRTAC1, PLXDC2, SLC10A1, ZBTB7C

Column: KRNB_A_2342685_SM0684.pdf-249-Unnamed_1
Genes (6): KCNAB1, NTRK3, RPL3, SSRP1, TGFBR3, TNIK

Column: KRNB_A_2342685_SM0684.pdf-251-KY
Genes (5): ADAMTS12, AK5, GRID1, MET, RPL5

Column: KRNB_A_2342685_SM0684.pdf-252-Unnamed_1
Genes (8): E2F7, HS2ST1, PARK7, PHKB, PRKG1, STK24, SYNDIG1, WDFY4

Column: KRNB_A_2342685_SM0684.pdf-253-Unnamed_1
Genes (7): CNKSR2, LRRC31, MYO5B, NTNG1, PABPC4, SLC6A11, TMEM132B

Column: KRNB_A_2342685_SM0684.pdf-256-Unnamed_1
Genes (5): DLGAP4, KIF6, PDE10A, SLC24A3, TMEM117

Column: KRNB_A_2342685_SM0684.pdf-258-Unnamed_1
Genes (5): ATP5F1B, HCN4, PCDH15, PTBP3, TJP1

Column: KRNB_A_2342685_SM0684.pdf-260-Unnamed_1
Genes (6): KCNQ5, MSRB3, RAB36, RASGRF2, RCC2, RPS8

Column: KRNB_A_2342685_SM0684.pdf-261-Unnamed_1
Genes (7): AGMO, CPN1, GRIN2A, KCNT2, PIK3AP1, PRKAR2B, TENM1

Column: KRNB_A_2342685_SM0684.pdf-263-Unnamed_1
Genes (7): ATR, DIS3L2, DSG1, GAS6, KLHL5, SRGAP3, TMEM132B

Column: KRNB_A_2342685_SM0684.pdf-264-Unnamed_1
Genes (5): AGMO, CSMD3, ERAP2, TMEM132D, WDR43

Column: KRNB_A_2342685_SM0684.pdf-265-Unnamed_0
Genes (5): CEP128, KLHL14, RPL12, SLC24A2, ZFAND4

Column: KRNB_A_2342685_SM0684.pdf-266-Unnamed_1
Genes (6): CDH8, DPYD, GCM1, MYOM2, RPS12, VIRMA

Column: KRNB_A_2342685_SM0684.pdf-267-Unnamed_1
Genes (6): CELF2, KCNN2, MATN2, RDH14, SHANK2, TENM1

Column: KRNB_A_2342685_SM0684.pdf-269-Unnamed_1
Genes (5): ELMO1, FAM3D, FBXO36, HP1BP3, LMO7

Column: KRNB_A_2342685_SM0684.pdf-270-Unnamed_1
Genes (6): DNAJB6, HNF1B, HRH1, MBNL3, PIEZO2, ST6GAL2

Column: KRNB_A_2342685_SM0684.pdf-271-Unnamed_1
Genes (8): AP1B1, ARHGAP22, ARHGEF37, ASTN2, HTRA1, MPRIP, SEPTIN10, SLC16A9

Column: KRNB_A_2342685_SM0684.pdf-272-Unnamed_1
Genes (5): ITPR1, MGAT4B, OCA2, SCAI, TBC1D19

Column: KRNB_A_2342685_SM0684.pdf-275-SGK1
Genes (6): FASTKD4, GPHN, OPCML, PLCXD3, RPL13A, ZNF423

Column: KRNB_A_2342685_SM0684.pdf-277-Unnamed_1
Genes (8): CDH6, CNTN6, DCDC1, GKAP1, MAMDC2, PHKA1, SPIRE1, WBP4

Column: KRNB_A_2342685_SM0684.pdf-280-Unnamed_1
Genes (7): KCNMB2, KLHDC8A, LRMDA, PCDH15, PRRG4, RAB6B, WDR43

Column: KRNB_A_2342685_SM0684.pdf-282-Unnamed_1
Genes (7): COL4A3, FBLN7, FRMD4B, GFRA2, MAP3K20, PHB2, PIAS1

Column: KRNB_A_2342685_SM0684.pdf-283-Unnamed_1
Genes (6): ANKUB1, NDST3, NPAS2, PLCB1, PRKCB, TSPEAR

Column: KRNB_A_2342685_SM0684.pdf-286-FNDC7
Genes (6): AGBL2, MED27, NR5A2, PCMTD1, SHANK2, STK39
